Paper: PMC7111521 (part 2 of 4)
Gene lists read by software from the paper's tables and supplementary files (Rummagene). Names were converted to human gene symbols, whatever the organism studied; row order is not kept.

Column: supp_gr.255463.119_Supplemental_Table_S5_circRNA-miRNA-mRNA_starBase.xlsx-8170_circRNA-miRNA-mRNA_axes-Target_gene_Ensembl_ID
Caption: Supplemental Material
Genes (2296): AARS1, AASDHPPT, ABCA5, ABCA9, ABCB10, ABCC5, ABCC6, ABCC9, ABHD10, ABHD17B, ABHD2, ABHD4, ABRA, ABRAXAS2, ACAP2, ACAT1, ACOX1, ACSL1, ACSL3, ACSL4, ACSL6, ACTR10, ACTR1B, ACTR3, ACVR2B, ADAM10, ADAM12, ADAM22, ADAMTS1, ADAMTS5, ADAMTSL1, ADAT2, ADD1, ADGRB3, ADGRL2, ADNP2, ADO, ADSS2, AFF1, AFF4, AFG2A, AGGF1, AGO3, AGPAT5, AHNAK, AIDA, AIF1L, AIMP1, AIRIM, AKAP1, AKAP10, AKAP11, AKAP19, AKAP7, AKAP9, AKR1A1, ALAD, ALDH3A2, ALG6, ALG8, ALKBH8, AMD1, AMIGO1, AMN1, ANAPC16, ANAPC7, ANGEL2, ANK2, ANK3, ANKIB1, ANKRA2, ANKRD10, ANKRD12, ANKRD13A, ANKRD17, ANKRD28, ANKRD29, ANKRD40, ANKRD44, ANKRD52, ANKS1B, ANLN, ANO3, ANOS1, ANP32A, ANP32E, ANXA6, ANXA7, AOPEP, AOX1, AP1G1, AP1S2, AP1S3, AP3M2, AP3S1, AP4E1, APAF1, APBB2, APC, APIP, APLP1, APOLD1, APOO, APP, APPL1, APPL2, ARAP2, ARCN1, AREL1, ARFGEF1, ARFGEF2, ARHGAP26, ARHGAP42, ARHGEF15, ARHGEF18, ARHGEF9, ARID3A, ARID4A, ARID4B, ARIH1, ARIH2, ARK2C, ARL1, ARL5B, ARL6IP1, ARL6IP5, ARL8B, ARMC1, ARMC8, ARMCX3, ARMH1, ARNT, ARPC2, ARPP19, ARRDC4, ASB4, ASB7, ASH1L, ASPH, ASPSCR1, ATF4, ATG2B, ATG3, ATL2, ATL3, ATM, ATOSA, ATP10B, ATP11B, ATP13A3, ATP1A1, ATP1B1, ATP1B3, ATP2B1, ATP5F1A, ATP5F1C, ATP5F1E, ATP5MC3, ATP5MJ, ATP5PB, ATP6V1A, ATP6V1B2, ATP6V1D, ATP6V1E1, ATPAF1, ATR, ATRNL1, ATRX, ATXN3, ATXN7L3B, AZI2, AZIN1, B4GALT6, BAALC, BACH2, BAG2, BAG4, BAZ1A, BAZ2B, BBIP1, BBS7, BBX, BCAT1, BCL2L11, BCL2L2, BCOR, BECN1, BEND6, BEST1, BEST4, BET1, BICC1, BIRC3, BIRC6, BLOC1S2, BLOC1S4, BLOC1S6, BMAL2, BMI1, BNIP3L, BOD1L1, BOLA3, BORA, BRAF, BRINP1, BRK1, BRMS1L, BRWD1, BSDC1, BST2, BTBD1, BTBD10, BTBD3, BTN2A2, BUD13, BZW1, C10orf88, C11orf24, C19orf12, C1orf174, C21orf91, C2CD5, C2orf69, C2orf80, C3orf38, C3orf62, C5AR1, C5orf22, C5orf24, C7orf25, C8orf33, CAB39, CACNA2D3, CACNB4, CACYBP, CADM2, CALM1, CALM2, CAMK2A, CAMK2D, CAMKK1, CAMSAP2, CAMTA1, CAND1, CARHSP1, CASD1, CASK, CASP3, CASP4, CASP8AP2, CAV2, CBFB, CBLN1, CBLN4, CBR4, CBX3, CBX5, CCDC102B, CCDC138, CCDC14, CCDC141, CCDC148, CCDC186, CCDC28A, CCDC47, CCDC6, CCDC82, CCDC91, CCKBR, CCNA2, CCNC, CCNE2, CCNT1, CCNT2, CCP110, CCSER1, CCT3, CCT4, CCT5, CCT6A, CCT7, CD38, CD44, CD47, CDADC1, CDC23, CDC27, CDC42, CDC42BPA, CDC42EP2, CDC42SE2, CDC50A, CDC5L, CDC7, CDCA7L, CDH10, CDH13, CDK13, CDK14, CDK16, CDK17, CDK4, CDK6, CDK8, CDKAL1, CDKN1A, CDKN1B, CDKN3, CDON, CDS1, CDS2, CEACAM6, CELF1, CELSR2, CEMIP, CEP120, CEP350, CEP41, CEP43, CEP44, CEP83, CEP85, CEP85L, CEP97, CEPT1, CERS2, CERT1, CFAP20, CFAP263, CFL2, CFLAR, CFTR, CHAMP1, CHCHD7, CHD1, CHGB, CHIC1, CHKA, CHM, CHMP3, CHMP5, CHMP7, CHN1, CHRDL1, CHST9, CILK1, CIRSR, CISD1, CISD2, CKAP5, CLASP1, CLASP2, CLCC1, CLCN3, CLCN5, CLDN18, CLIC4, CLK4, CLTC, CLVS1, CLVS2, CMPK1, CNEP1R1, CNIH1, CNN3, CNOT1, CNOT6, CNOT6L, CNOT7, CNRIP1, CNTFR, CNTN4, COA7, COCH, COG3, COL12A1, COL19A1, COL1A2, COL24A1, COL25A1, COL9A2, COMMD4, COMMD9, COPA, COPB2, COPG1, COPS2, COPS5, COPZ1, COPZ2, COQ10A, COQ10B, COQ9, CORO1C, CORO2A, COX11, COX20, COX5B, COX7A2L, CPB1, CPD, CPE, CPEB1, CPEB3, CPLANE1, CPOX, CPSF6, CPSF7, CPT2, CREB1, CREBL2, CREBRF, CRHBP, CROT, CS, CSDE1, CSNK1G3, CSNK2A1, CSPP1, CSRNP1, CSRNP2, CSRNP3, CSTF2, CTCF, CTDSP2, CTDSPL2, CTNNB1, CTPS1, CTPS2, CTTNBP2, CUL1, CUL2, CUL3, CUL4A, CUL5, CXCL5, CXXC5, CYB561A3, CYBRD1, CYP7B1, CYRIB, CZIB, DAAM1, DACT1, DCAF13, DCAF16, DCAF4L1, DCAF6, DCAF8, DCBLD1, DCBLD2, DCC, DCDC1, DCDC2, DCP2, DCTN4, DCUN1D1, DCUN1D4, DDAH1, DDHD2, DDIT3, DDR1, DDX1, DDX17, DDX21, DDX3X, DDX42, DDX46, DDX6, DEK, DENND1B, DENND6A, DENR, DEPDC1, DEPTOR, DERL2, DESI2, DFFA, DGKE, DGKH, DHCR24, DHFR, DHTKD1, DHX29, DHX32, DHX9, DICER1, DIP2B, DIPK1A, DIPK2A, DIRAS1, DIRAS2, DIS3, DIXDC1, DKK3, DLD, DLEU7, DLG1, DMBT1, DMD, DMTF1, DMXL1, DNA2, DNAAF10, DNAAF9, DNAJA4, DNAJB14, DNAJB9, DNAJC10, DNAJC12, DNAJC13, DNAJC15, DNAJC24, DNAJC27, DNASE1, DNM3, DOCK1, DPH5, DPP10, DPY19L1, DPY19L4, DPYD, DPYSL2, DPYSL5, DR1, DRAM1, DRC10, DST, DSTN, DSTYK, DTX3L, DUSP10, DUSP11, DUSP6, DUT, DYNC1H1, DYNC1LI2, DYNC2H1, DYNLT3, DYNLT5, E2F3, ECHDC1, ECPAS, EDEM1, EDEM3, EDIL3, EEA1, EEF1E1, EFCAB14, EFR3A, EFS, EGLN2, EGR1, EHBP1, EID1, EIF1AX, EIF2B1, EIF2D, EIF2S1, EIF4A2, EIF4E, EIF4E2, EIF4E3, EIF4EBP2, EIF4G2, EIF5, EIF5A2, ELAPOR1, ELAVL2, ELAVL4, ELK3, ELK4, ELMOD2, ELOB, ELOVL4, ELOVL6, ELP2, EMB, EMC3, EMC4, EML6, EMP2, ENOPH1, ENOX2, ENPP2, ENPP4, ENPP5, ENSA, ENTPD1, EPB41L4B, EPDR1, EPHA7, EPM2A, EPM2AIP1, EPRS1, EPS15, ERBB3, ERC2, ERCC6, ERCC8, ERGIC2, ERI1, ERMN, ERMP1, ERRFI1, ESRRG, ESYT2, ETFRF1, ETS1, ETS2, ETV1, EVI2A, EVI5, EXOC1, EXOC5, EXT2, EXTL2, EXTL3, EZR, F2RL1, F8, FABP3, FAHD1, FAM107A, FAM107B, FAM110C, FAM133B, FAM135A, FAM13C, FAM171B, FAM217B, FAM220A, FAM229B, FAM3C, FAM43A, FAM76A, FAM81A, FAM8A1, FANCM, FAR1, FARP1, FARSB, FASTKD5, FAXC, FBN1, FBXL2, FBXL3, FBXO21, FBXO3, FBXO36, FBXW7, FCHO2, FDFT1, FDPS, FEM1B, FEM1C, FERRY3, FGD4, FGF1, FGF12, FGF14, FGF9, FGFR1OP2, FGFR4, FHIP2A, FIBIN, FKBP10, FMR1, FNBP4, FNDC3B, FNIP1, FNIP2, FNTA, FOCAD, FOSL1, FOXJ3, FOXN2, FOXO1, FOXO3, FOXP2, FRA10AC1, FRMD5, FRMD6, FRY, FRZB, FSTL1, FSTL5, FTL, FUT9, FXR1, FXR2, FZD1, FZD6, G2E3, G3BP1, G3BP2, GAB1, GABPA, GABPB2, GABRA1, GABRA3, GABRB2, GABRG2, GAD1, GALC, GALK2, GALNT1, GALNT12, GALNT13, GALNT7, GAP43, GARNL3, GATM, GCC2, GCFC2, GCLC, GCNT4, GDI2, GEMIN8, GEN1, GFM2, GFPT1, GGH, GHITM, GIGYF1, GIGYF2, GIT2, GK5, GLCCI1, GLCE, GLDC, GLDN, GLIS3, GLRB, GLS, GLT8D1, GLUD2, GLYR1, GMCL1, GMFB, GMPS, GNA12, GNAQ, GNB1, GNB5, GNG12, GNPDA1, GNPDA2, GNPTAB, GNS, GOLGA4, GOLGA7, GOLGA7B, GOLGA8A, GOLGB1, GOLIM4, GOLPH3L, GOLT1B, GOPC, GORAB, GOSR1, GPAT3, GPATCH11, GPCPD1, GPM6A, GPM6B, GPR12, GPR135, GPR137B, GPR137C, GPR158, GPR161, GPR180, GPR6, GPR63, GRAMD1B, GREB1L, GRHL1, GRIA1, GRIK1, GRIK2, GRSF1, GSE1, GSKIP, GSTCD, GTF2A2, GTF2H1, GTPBP10, GXYLT1, H1-2, H2AC12, H2AC6, H4C16, H4C2, H4C5, HACE1, HAPLN1, HAPSTR1, HAT1, HBS1L, HCCS, HCFC2, HCN1, HDAC8, HDGFL3, HDHD2, HDIP1, HEATR1, HECTD1, HECTD2, HECTD4, HECW2, HERC1, HERC4, HEXIM1, HHIP, HIGD1A, HIP1, HIVEP1, HLCS, HLF, HLTF, HMG20A, HMGA1, HMGB1, HMGCS1, HMGN2, HMGN3, HNRNPA1, HNRNPA3, HNRNPD, HNRNPDL, HNRNPH2, HNRNPK, HNRNPM, HNRNPU, HNRNPUL2, HOMER1, HOOK1, HPS5, HS3ST5, HS6ST2, HSD11B1, HSD17B12, HSDL1, HSPA2, HSPA4L, HSPA6, HSPA8, HSPA9, HTR1F, HTR2C, HTR5A, HYCC1, HYCC2, IARS1, ICA1L, ICMT, ICOSLG, IDE, IDI1, IFIT1, IFNAR1, IFT70B, IGF1R, IGF2, IGSF3, IL17RD, IMPA1, INA, ING3, INPP5A, INPP5F, INSIG2, INTS2, IPCEF1, IPO13, IPO5, IPO7, IPO8, IQCB1, IQCK, IREB2, IRF2, IRF2BP2, IRGQ, ITGA11, ITM2B, ITPR1, ITPRID2, ITPRIP, ITSN2, JADE1, JAK3, JAM2, JMJD1C, JMY, JOSD1, JRKL, JUNB, KAT14, KAT2B, KAT6A, KBTBD2, KBTBD3, KBTBD6, KBTBD8, KCNAB1, KCND2, KCNH8, KCNJ2, KCNK1, KCNT2, KCTD1, KCTD18, KCTD2, KDM4C, KDM6B, KDR, KHNYN, KIAA0232, KIAA1549L, KIAA1586, KIAA1755, KICS2, KIF21A, KIF2A, KIFBP, KIT, KITLG, KIZ, KLF7, KLHDC10, KLHDC3, KLHL14, KLHL15, KLHL2, KLHL24, KLHL3, KLHL42, KLHL9, KMT2A, KMT2E, KMT5B, KPNA5, KPNA6, KRABD5, KRAS, KREMEN1, KRIT1, KRT18, KTN1, L2HGDH, LAMTOR3, LANCL1, LCA5, LDHA, LDHB, LDLRAD4, LEAP2, LEMD3, LEPR, LETMD1, LHFPL6, LIN28B, LIN52, LIN54, LIN7C, LINGO4, LIPA, LMAN1, LMBR1L, LMLN, LMO4, LNP1, LNPEP, LONRF1, LOX, LPAR1, LPGAT1, LRATD1, LRCH1, LRCH3, LRFN4, LRP12, LRP1B, LRP2, LRPPRC, LRRC40, LRRC51, LRRC58, LRRC8B, LRRTM4, LSAMP, LSG1, LSM11, LSMEM1, LTA4H, LTAP1, LTN1, LUC7L3, LURAP1L, LYRM4, LYRM7, LYSMD1, LYSMD2, LYSMD4, LYST, LZTFL1, MACF1, MACIR, MAD2L1BP, MAFF, MAFK, MAGI2, MAP2K4, MAP2K5, MAP3K12, MAP3K2, MAP3K4, MAP3K7, MAP3K8, MAP4K3, MAP7, MAP7D2, MAP9, MAPK10, MAPK6, MAPK8, MARCHF4, MARCHF6, MARCHF8, MARK1, MARS1, MASP1, MASTL, MBD2, MBD5, MBLAC2, MBNL1, MBNL2, MCAM, MCCC1, MCL1, MCM6, MCM9, MDGA2, MDH1, MDK, MDM2, MDN1, MEA1, MEAF6, MED17, MED19, MED27, MED7, MEGF10, MEIS1, MEOX2, MEPCE, MERTK, METAP1, METTL15, METTL18, METTL4, MFAP3, MFF, MIA2, MIA3, MIB1, MID1, MID1IP1, MIDN, MIER3, MIGA1, MINAR1, MINDY2, MKI67, MKKS, MKLN1, MKNK2, MLEC, MLLT10, MLLT3, MMD, MMP2, MMS19, MMUT, MORC3, MORF4L1, MORF4L2, MPDZ, MPHOSPH6, MPI, MPP7, MPPED2, MRAP2, MRFAP1L1, MRPL11, MRPL19, MRPL3, MRPL32, MRPL42, MRPL50, MRPS30, MRPS9, MRS2, MSH2, MSI2, MSL2, MSMO1, MSN, MT1M, MTA3, MTCH2, MTDH, MTERF2, MTERF4, MTF2, MTIF2, MTMR2, MTMR4, MTMR6, MTMR7, MTMR9, MTO1, MTPAP, MTPN, MTR, MTREX, MTRF1L, MTRR, MTX2, MTX3, MYCBP2, MYH15, MYL6, MYLIP, MYO10, MYO1B, MYO5A, MYO5C, MYO9A, MYSM1, MZT1, N4BP2L1, N4BP2L2, NAA15, NAA38, NAAA, NAB1, NACA, NACC2, NANOS1, NAP1L1, NAP1L2, NAPA, NAPG, NAV2, NBAS, NBPF10, NCEH1, NCKAP1, NCKIPSD, NCOA2, NCOA3, NCOA7, NCOR1, NDFIP1, NDFIP2, NDRG1, NDRG3, NDST3, NDUFA1, NDUFAB1, NDUFB5, NDUFS5, NECAB1, NECAP1, NECTIN1, NEFL, NEGR1, NEK7, NELL1, NEMF, NEMP1, NET1, NETO1, NETO2, NEU3, NF1, NFE2L2, NFIL3, NFIX, NFKBIZ, NFYC, NGFR, NHLH2, NHLRC2, NHLRC3, NID1, NIPA1, NIPAL2, NIPBL, NIT2, NKIRAS1, NKTR, NLGN1, NLK, NME1, NOL11, NOL4, NOTCH2, NOVA1, NPC2, NPTN, NR1D2, NR3C1, NRG1, NRG4, NRIP1, NSD1, NSMF, NSRP1, NSUN3, NSUN7, NT5E, NUAK1, NUAK2, NUCKS1, NUCLEOLIN, NUDT10, NUFIP2, NUP214, NUP37, NUP42, NUP43, NUP93, NXPE3, NXPH1, NXT2, OBI1, ODR4, OGA, OLA1, OLFM3, OPALIN, ORMDL1, OSBPL2, OSBPL3, OSBPL8, OSBPL9, OSER1, OSMR, OTOGL, OTUD3, OXNAD1, OXR1, PABPC5, PACC1, PACRGL, PAFAH1B1, PAFAH1B2, PAFAH2, PAG1, PAK2, PAK5, PAM, PANK3, PARD3B, PARD6B, PARM1, PARP2, PARPBP, PATE2, PATE4, PATJ, PATZ1, PAX6, PAXIP1, PCBP2, PCDH9, PCGF1, PCGF3, PCM1, PCMTD1, PCMTD2, PCNA, PCSK1, PCSK6, PCYOX1L, PDCD10, PDCD6, PDE10A, PDE4D, PDE4DIP, PDE7A, PDE8A, PDHX, PDIK1L, PDK4, PDP1, PDPR, PDS5A, PDS5B, PDZD8, PEBP1, PECR, PEG3, PEX11B, PEX12, PEX3, PEX5L, PFDN1, PFKM, PFN2, PGAM1, PGBD4, PGK1, PGM1, PGM3, PGRMC1, PHAX, PHC3, PHF10, PHIP, PHKB, PHLPP2, PHTF2, PHYHIPL, PIEZO2, PIGBOS1, PIGK, PIGX, PIK3C2A, PIK3CA, PIK3CB, PIK3R1, PIK3R3, PIKFYVE, PIN4, PIP4K2A, PIP4P2, PISD, PITPNA, PJA2, PKD1, PKDCC, PKIB, PLAGL2, PLCB4, PLCD3, PLCXD3, PLD1, PLD5, PLEKHA1, PLEKHA2, PLEKHB2, PLIN5, PLP1, PLPP3, PLRG1, PLS3, PLXDC2, PMAIP1, PNISR, PNP, PNRC1, POC1B, POGZ, POLD3, POLDIP2, POLI, POLQ, POLR2B, POLR2C, POLR2G, PON2, POP1, POU6F1, PPA1, PPARGC1A, PPAT, PPEF1, PPIA, PPID, PPIG, PPIH, PPIL1, PPIP5K2, PPM1A, PPM1K, PPM1L, PPP1CB, PPP1R10, PPP1R12A, PPP1R14C, PPP1R15B, PPP1R1B, PPP1R1C, PPP1R9A, PPP2R1A, PPP2R2A, PPP2R2B, PPP2R5C, PPP2R5E, PPP3CA, PPP3R1, PPWD1, PRC1, PRDM15, PRDM4, PRDM5, PRDX3, PREPL, PRIM2, PRKAA1, PRKAA2, PRKACB, PRKAR1A, PRKAR1B, PRKCB, PRKCE, PRKCQ, PRKDC, PRMT3, PROSER1, PRPF3, PRPH2, PRPS1, PRRC1, PRSS35, PRSS56, PRTFDC1, PSAT1, PSMA5, PSMB1, PSMB5, PSMB6, PSMD11, PSMD12, PSMD14, PSMD5, PSMD7, PSPH, PTAR1, PTBP1, PTCD3, PTEN, PTGES3, PTGFRN, PTGS2, PTP4A1, PTP4A2, PTPN1, PTPN13, PTPN20, PTPN3, PTPN4, PTPRB, PTPRG, PTPRM, PTS, PTTG1IP, PURA, PWWP2A, PWWP3B, PXN, PYM1, PYROXD1, QPCT, QSER1, RAB11A, RAB11B, RAB11FIP2, RAB12, RAB18, RAB1A, RAB21, RAB23, RAB27B, RAB29, RAB2B, RAB30, RAB3B, RAB3C, RAB3GAP1, RAB3GAP2, RAB3IP, RAB5B, RAB8B, RAB9B, RABEP1, RABGAP1, RAD21, RAD50, RAD54B, RALGAPA1, RALYL, RAMAC, RAN, RANBP2, RAP1A, RAP1B, RAP2A, RAPGEF2, RAPGEF5, RAPGEF6, RARG, RARS1, RARS2, RASA1, RASGRP1, RASGRP4, RB1CC1, RBAK, RBFOX2, RBM18, RBM24, RBM25, RBM26, RBM3, RBM41, RBPJ, RC3H1, RC3H2, RCAN2, RCAN3, RCBTB1, RCN2, RDH10, REEP1, REEP5, RELA, RELCH, REPS2, RERE, REV3L, RFC1, RFK, RFX7, RGL1, RGS17, RGS2, RGS4, RGS5, RGS7BP, RHO, RHOB, RHOBTB1, RHOT1, RIC1, RIC3, RIF1, RIMOC1, RIMS3, RIOK3, RLIM, RMDN1, RMI1, RMND5A, RNASEH2A, RNF11, RNF111, RNF112, RNF121, RNF138, RNF141, RNF145, RNF180, RNF182, RNF20, RNF217, RNF24, RNF38, RNF4, RNF44, RNF7, RNF8, RNGTT, RNMT, RO60, ROBO1, ROBO2, ROCK2, RORA, RORB, RPA1, RPA2, RPAP3, RPE, RPGR, RPGRIP1L, RPL11, RPL15, RPL22, RPL27A, RPL34, RPL35A, RPL36AL, RPL37, RPN2, RPRD1A, RPS11, RPS6KA3, RPS6KA6, RPS6KB1, RRP15, RSBN1, RSPO2, RSPO3, RSRC2, RTCB, RTKN2, RTN4, RUFY2, RUFY3, RUNDC3B, RWDD2B, RWDD4, RXYLT1, S1PR1, S1PR3, SACK1G, SACM1L, SACS, SAMD12, SAMD13, SAMD9L, SANBR, SAR1B, SATB2, SAV1, SAXO6, SCAF11, SCAMP1, SCAPER, SCARB2, SCD, SCML1, SCN2A, SCN8A, SCOC, SCRN1, SDAD1, SDC4, SDR16C5, SEC14L5, SEC22C, SEC23A, SEC24B, SECISBP2L, SECTM1, SEH1L, SEL1L, SELENOT, SEMA3A, SEMA4B, SEMA6A, SEMA7A, SENP5, SENP6, SENP8, SEPSECS, SEPTIN6, SERINC1, SERINC3, SERTAD3, SESN1, SESN3, SESTD1, SETD2, SF3A3, SF3B1, SF3B3, SFMBT1, SFPQ, SFT2D2, SFXN1, SGMS2, SGPP1, SGSH, SH3BGRL, SH3D19, SH3PXD2B, SH3TC2, SHC4, SHISA9, SHOC2, SIX4, SKA2, SKIC3, SKP1, SLAIN1, SLC10A3, SLC10A7, SLC11A2, SLC12A2, SLC12A5, SLC14A1, SLC16A1, SLC16A10, SLC16A14, SLC16A6, SLC16A9, SLC17A6, SLC18A2, SLC1A2, SLC20A1, SLC22A15, SLC24A2, SLC25A16, SLC25A27, SLC25A30, SLC25A32, SLC25A36, SLC25A38, SLC25A4, SLC25A40, SLC25A46, SLC30A7, SLC31A1, SLC35A3, SLC35B2, SLC35B4, SLC35D2, SLC35F3, SLC35F5, SLC35G1, SLC37A3, SLC38A1, SLC38A2, SLC39A1, SLC39A10, SLC39A14, SLC39A6, SLC44A1, SLC44A2, SLC44A5, SLC4A10, SLC4A11, SLC4A4, SLC4A8, SLC5A12, SLC6A11, SLC7A11, SLC7A2, SLC8A1, SLC8B1, SLC9A6, SLC9B2, SLCO1C1, SLCO4C1, SLFN5, SLK, SLU7, SMAD4, SMC3, SMC4, SMIM13, SMIM14, SMIM43, SMU1, SNAP23, SNCA, SNCAIP, SNN, SNRK, SNRNP25, SNTB1, SNX1, SNX10, SNX13, SNX16, SNX18, SNX30, SNX33, SNX4, SNX5, SNX9, SOCS5, SOCS6, SON, SORT1, SOSTDC1, SOWAHC, SP3, SPAG1, SPAG9, SPARCL1, SPAST, SPCS2, SPCS3, SPECC1L, SPEN, SPIN1, SPIN2B, SPOCK1, SPOCK3, SPOPL, SPRTN, SPRY4, SPRYD7, SPSB4, SPTSSB, SQLE, SRCAP, SREBF1, SREK1, SREK1IP1, SRP19, SRP72, SRPK1, SRPK2, SRPRA, SRPRB, SRSF1, SRSF11, SRSF2, SRSF3, SS18, SSB, SSPN, SSR1, ST14, ST3GAL5, ST7, ST8SIA1, STAG1, STAM2, STAMBP, STARD4, STARD8, STAU2, STIM2, STK3, STK38L, STK39, STMN2, STOX2, STPG1, STRBP, STRN3, STT3A, STX7, STXBP5L, SUDS3, SUGT1, SUMF1, SUMO1, SUN1, SUN2, SUPT16H, SUPV3L1, SUZ12, SVIP, SYBU, SYN3, SYNDIG1, SYNJ1, SYNJ2, SYPL1, SYT1, SYT14, SYT4, SZRD1, TAB2, TACC1, TAF1, TAF11, TAF13, TAF4B, TAF5, TAFA1, TAGLN2, TANGO6, TAOK1, TARDBP, TASP1, TAX1BP1, TAX1BP3, TBC1D15, TBC1D19, TBC1D2B, TBC1D8, TBC1D8B, TBCEL, TBL1XR1, TCEAL7, TCEANC2, TCERG1, TCF4, TCF7, TCF7L2, TDG, TDP2, TDRP, TENM1, TENT2, TENT4A, TENT5A, TENT5C, TEX261, TFAP2A, TFPI2, TGFBR1, TGFBR3, THAP1, THBS2, THEM6, THNSL1, THOC2, THRAP3, TIAM1, TIMM23, TIPRL, TJAP1, TLCD4, TLK2, TLN1, TM2D3, TM4SF1, TM9SF2, TM9SF3, TMBIM6, TMC7, TMCC2, TMCC3, TMCO1, TMED2, TMED3, TMED4, TMED5, TMED7, TMEM100, TMEM106B, TMEM123, TMEM126A, TMEM126B, TMEM132B, TMEM132C, TMEM14A, TMEM14C, TMEM164, TMEM165, TMEM167B, TMEM168, TMEM178B, TMEM200A, TMEM230, TMEM232, TMEM237, TMEM242, TMEM245, TMEM260, TMEM33, TMEM68, TMEM87A, TMF1, TMPO, TMSB4Y, TMTC3, TMUB1, TMX1, TMX4, TNFAIP3, TNFRSF11B, TNFRSF1A, TNFSF9, TNIP2, TNRC6B, TNS3, TOB2, TOGARAM1, TOMM20, TOP2B, TOPBP1, TOX, TP53, TPD52, TPK1, TPMT, TPP2, TPPP, TPR, TRAF3, TRAK2, TRAM1, TRANK1, TRAPPC10, TRAPPC13, TRAPPC14, TRAPPC3, TRHDE, TRIB2, TRIM14, TRIM2, TRIM25, TRIM33, TRIM36, TRIM37, TRIM44, TRIM59, TRIM66, TRIM8, TRIOBP, TRIP11, TRIQK, TRMT10C, TRMT1L, TRPC3, TRPS1, TRUB1, TSC1, TSC22D2, TSC22D3, TSEN15, TSEN2, TSHZ1, TSPAN13, TSPAN18, TSPAN6, TSTD2, TTC13, TTC14, TTC19, TTC3, TTC33, TTC39B, TTL, TTLL7, TUBA1A, TUBB4B, TULP4, TUSC3, TUT4, TWF1, TXNIP, TXNRD3, TYW2, TYW3, U2SURP, UBA2, UBA6, UBASH3B, UBE2D2, UBE2D3, UBE2E3, UBE2H, UBE2K, UBE2T, UBE2V2, UBE3C, UBE4A, UBE4B, UBFD1, UBL3, UBLCP1, UBN2, UBQLN1, UBQLN2, UBR3, UBR4, UBTD2, UBXN4, UBXN7, UCK2, UFM1, UHMK1, UMPS, UNC119B, UNC5C, UQCC2, UQCC6, UQCRB, UQCRQ, USH2A, USP12, USP15, USP2, USP28, USP32, USP33, USP34, USP37, USP45, USP47, USP48, USP9X, USP9Y, UST, UTP11, UTP15, UTP18, UTP20, UTS2B, UVRAG, VAMP4, VAMP7, VANGL2, VAPB, VASP, VAT1L, VCAN, VCF1, VCPKMT, VDAC1, VEGFA, VEZF1, VIP, VIRMA, VKORC1L1, VLDLR, VMA21, VPS13A, VPS13B, VPS13C, VPS36, VPS37A, VPS41, VPS4B, VPS54, VTA1, VXN, WASL, WBP1L, WDPCP, WDR26, WDR33, WDR35, WDR36, WDR43, WDR47, WDR7, WDR75, WDR89, WEE1, WRNIP1, WWC3, XIAP, XKR7, XPNPEP3, XPO1, XPO4, XPOT, XPR1, XRCC4, XRCC5, XRCC6, XRN1, XYLT2, YAF2, YES1, YIPF4, YME1L1, YOD1, YPEL2, YPEL5, YWHAG, YWHAQ, YWHAZ, ZBED5, ZBED8, ZBTB11, ZBTB18, ZBTB26, ZBTB37, ZBTB38, ZBTB41, ZBTB49, ZBTB6, ZBTB7A, ZC2HC1A, ZC2HC1C, ZC3H12C, ZC3H15, ZC3H6, ZC3H7B, ZC3HAV1, ZC3HC1, ZC4H2, ZCCHC24, ZDHHC17, ZDHHC21, ZDHHC23, ZDHHC8, ZEB2, ZFAND1, ZFAND5, ZFC3H1, ZFHX4, ZFP36, ZFP36L1, ZFP36L2, ZFP62, ZFP90, ZFP91, ZFPM2, ZFR, ZFYVE16, ZFYVE26, ZHX1, ZHX2, ZHX3, ZKSCAN5, ZMAT2, ZMAT3, ZMYM2, ZMYM4, ZMYND11, ZNF10, ZNF100, ZNF106, ZNF114, ZNF12, ZNF124, ZNF136, ZNF138, ZNF140, ZNF169, ZNF181, ZNF195, ZNF207, ZNF208, ZNF217, ZNF224, ZNF227, ZNF24, ZNF25, ZNF250, ZNF254, ZNF260, ZNF268, ZNF273, ZNF28, ZNF280C, ZNF280D, ZNF281, ZNF287, ZNF292, ZNF3, ZNF30, ZNF302, ZNF33A, ZNF341, ZNF354B, ZNF354C, ZNF365, ZNF41, ZNF415, ZNF43, ZNF431, ZNF449, ZNF460, ZNF470, ZNF483, ZNF491, ZNF493, ZNF506, ZNF507, ZNF510, ZNF536, ZNF544, ZNF567, ZNF568, ZNF569, ZNF615, ZNF627, ZNF638, ZNF644, ZNF652, ZNF655, ZNF667, ZNF674, ZNF680, ZNF701, ZNF704, ZNF711, ZNF717, ZNF721, ZNF740, ZNF75D, ZNF776, ZNF791, ZNF8, ZNF81, ZNF878, ZNF98, ZNRF2, ZRANB2, ZSCAN26, ZSWIM6, ZXDA, ZYG11B, ZZZ3
